Source: Rummagene, which extracts columns of genes from supplementary tables. Genes are given as human symbols even where the study used another organism, and not in the table's order.

Genes (15): EDNRB, FLRT3, GREM1, POSTN, FRY, MMP11, SPP1, ECT2, SLC39A8, ID4, NR4A2, CXCL13, ABCA8, COL10A1, DACH1
Column: medi-104-e43906.nxml-Table_2-Gene_symbol

Genes (11): EDNRB, EPCAM, SORD, SSTR1, MMP11, PLA2G4A, KAT2B, BCHE, MMP9, PIK3R1, HPGDS
Column: medi-104-e43906.nxml-Table_4-Drug_name

Genes (13): GIMAP1, AKAP12, SSTR1, SLC4A4, DAPL1, HPGDS, SOX7, ADAMDEC1, FNDC1, AGR3, ATP11B, VAPA, NTN4
Column: medi-104-e43906-s001.pdf-0-Gene_symbol

Genes (29): MMP9, EPB41L2, FABP5, BCHE, TMEM106B, PLAGL1, NEDD9, SRPX2, PIK3R1, CXCL12, KCTD12, KAT2B, DNAJB4, COMP, P2RY14, PMAIP1, EPCAM, SORD, TMT1A, PLA2G4A, TFPI2, KPNA2, PERP, CAT, POU2AF1, LSM5, LAMA4, ITM2A, ZEB2
Column: medi-104-e43906-s001.pdf-1-Gene_symbol

Genes (44): HPGDS, ATF6, EGR3, CUX1, PPARG, SP1, FOXC1, STAT3, STAT1, SMAD4, E2F1, TBP, USF1, NKX3-1, JUND, SREBF1, ATF2, CDC5L, POU2F1, YY1, FOSB, HNF1A, TFAP2A, MXI1, TFAP2C, SMAD3, TP53, MYC, CREB1, FOSL1, JUN, EGR2, ESR1, MAX, CTCF, MEIS1, SMAD1, FOS, JUNB, MIF, EGR1, CEBPA, SREBF2, RREB1
Column: medi-104-e43906-s001.pdf-2-Transcription

Genes (54): HOXA9, STAT2, RELB, EP300, SMAD2, NFKB1, GATA3, FOSB, EGR1, PAX5, BACH1, RELA, ZBTB6, TCF3, HNF1A, SRF, FOS, ARNT, NFYA, MEIS1, FOXJ2, SPI1, ETV4, TAL1, JUNB, JUND, GABPA, SMAD1, AR, CREBBP, E2F1, MAX, CREB1, RORA, FOXA2, MXI1, GATA1, NFYB, TFAP4, ELK1, NFYC, NFE2, POU2F2, FOSL1, IRF1, RARA, HNF4A, POU2F1, EBF1, CTBP1, NFE2L1, STAT1, ABL1, MEF2A
Column: medi-104-e43906-s001.pdf-2-Transcription_1

Paper: PMC12366952
